Paper: PMC8018245
Source: Rummagene, which extracts columns of genes from supplementary tables. Genes are given as human symbols even where the study used another organism, and not in the table's order.

Column: peerj-09-11145-s004.docx-0-Gene_Symbol
Caption: -1 and 72 up-regulated genes (log2FC > 1) in the lung tissues (Fig. 1D, **Table S1**)  The information of 340 common DEGs  Click here for additional data file
Genes (340): A2M, ABCA3, ABCA8, ABI3BP, ACADL, ACTG2, ACVRL1, ADARB1, ADCY4, ADH1A, ADH1B, AFF3, AGER, AGR2, AHNAK, AIM2, AK4, ALKAL2, ANGPT1, ANKRD1, ANKRD22, ANKRD29, ANXA3, AOC3, AOX1, AQP4, AQP9, ARHGAP44, ASPM, B3GALNT1, BCHE, C10orf67, C1orf198, C1orf87, C4BPA, C7, C8B, CA2, CA4, CACNA2D2, CALCRL, CAT, CAV1, CAVIN1, CAVIN2, CBX7, CCBE1, CCNB2, CD34, CD36, CD93, CDC20, CDC45, CDCA7, CDH13, CDH3, CDHR3, CDO1, CEACAM5, CENPF, CES1, CGNL1, CHI3L2, CHRNA5, CIMIP1, CLDN10, CLDN18, CLEC14A, CLEC1A, CLEC3B, CLIC5, COL10A1, COL1A1, COL3A1, COL6A6, COMP, COXFA4L3, CPA3, CPB2, CRABP2, CRTAC1, CRYAB, CTHRC1, CTNNAL1, CX3CR1, CYBRD1, CYP4B1, CYYR1, DACH1, DCN, DES, DPT, DPYSL2, DSP, DUOX1, DUSP1, ECRG4, ECT2, EDN1, EDNRB, EFEMP1, ELAPOR2, EMCN, EML1, ENTREP1, EPAS1, EPCAM, ESAM, ETS2, ETV4, FABP4, FAM107A, FAM167A, FBLN5, FBXO32, FCN3, FERMT2, FEZ1, FGD5, FGFBP2, FHL1, FLRT3, FMO2, FMO3, FOS, FPR2, FRAS1, FUT2, FUT3, FZD4, GABARAPL1, GBP4, GHR, GIMAP4, GIMAP7, GIMAP8, GJA1, GJB2, GKN2, GLDN, GLIPR2, GNG11, GOLM1, GPC3, GPM6B, GRK5, GSTM5, HBB, HBEGF, HEG1, HEY1, HHIP, HIGD1B, HMGB3, HOXA5, HPGD, HSD17B6, ICAM2, ID1, IGF2BP3, IL33, IL33R, IL7R, ITLN1, ITLN2, ITM2A, JAM2, KDELR3, KIF20A, KLF4, KLF6, LAD1, LAMA3, LAMP3, LDB2, LDLR, LGI3, LGSN, LHFPL6, LIMCH1, LMCD1, LMO7, LPL, LRRC32, LRRFIP1, LRRK2, LRRN3, LYVE1, MAMDC2, MAOA, MAOB, MARCO, MELK, MFAP4, MME, MMP11, MMP12, MMP9, MMRN1, MS4A15, MS4A2, MSR1, MSRB3, MYADM, MYH10, MYH11, MYL9, NDNF, NDRG2, NDRG4, NEDD4L, NEDD9, NOSTRIN, NPNT, NQO1, NTN4, NTNG1, OCIAD2, OLFML1, OLR1, PAPSS2, PCLAF, PCOLCE2, PCP4, PDE5A, PDK4, PDLIM3, PDZD2, PEBP4, PECAM1, PGC, PGM5, PHACTR2, PID1, PLA2G1B, PLAC8, PLEK2, PLLP, PLSCR4, PPARG, PPP1R15A, PRC1, PRICKLE2, PROM2, PROS1, PSAT1, PTGIS, PTPRB, PTPRM, PYCR1, RAB11FIP1, RAMP2, RAMP3, RECK, RERG, RHOJ, RNF144B, ROPN1L, RPL39L, RRAS, RTKN2, S100A3, S100A8, S100P, S1PR1, SACK1A, SASH1, SCGB1A1, SCGB3A2, SELENBP1, SELENOP, SEMA5A, SEMA6A, SESN1, SFN, SFTPC, SFTPD, SGCE, SLC19A3, SLC2A1, SLC39A8, SLC50A1, SLC6A4, SLC7A5, SLCO2A1, SLIT2, SLIT3, SLPI, SMAD6, SMPDL3B, SOCS2, SOSTDC1, SPARCL1, SPDEF, SPINK1, SPOCK2, SPP1, SPTBN1, SRPX, STARD13, STARD8, STIL, STX11, STXBP6, SULF1, SUSD2, TACC1, TBX3, TCF21, TCN1, TEK, TGFBR2, TGFBR3, THBS2, TIMP1, TIMP3, TMEM100, TMEM204, TMEM47, TMPRSS4, TMT1A, TMT1B, TNFRSF21, TNNC1, TOP2A, TPPP3, TPX2, TSPAN18, TSPAN7, TYMS, UBE2T, VGLL3, VIPR1, VSIG4, VWF, WASF3, WFS1, WIF1, ZBTB16, ZNF385B
